Paper: PMC7889167
Gene lists read by software from the paper's tables and supplementary files (Rummagene). Names were converted to human gene symbols, whatever the organism studied; row order is not kept.

Column: KMAB_A_1883239_SM3228.docx-0-Clone
Caption: Supplemental Material  Click here for additional data file
Genes (11): BBS9, C12orf57, C2, C3, C4A, C5, C6, C7, C9, PLAC8, SUPT20H
